Gene lists read by software from the paper's tables and supplementary files (Rummagene). Names were converted to human gene symbols, whatever the organism studied; row order is not kept.

Genes (160): ABCA5 ADCY1 ADK AHDC1 AK4 AKAP1 ALDH16A1 ANK3 ARL2 ARMC5 B3GAT3 BAALC BORCS6 CARD10 CBS CCDC22 CCDC80 CCDC86 CCNG2 CD109 CDK6 CHD6 CHD8 CIRBP CMTM3 CNN2 COA4 COL18A1 COL5A1 COX8A CRABP2 DHCR7 DLK1 DPM3 DUSP7 EFR3A EMC10 EML5 EML6 EPHB2 F2RL1 FAM174C FASN FBN1 FBXL16 FBXL19 FGFR4 GDF15 GFUS GLYCTK GNG11 GPCPD1 H1-0 H1-2 HCFC1R1 HEY1 HMGA2 HS3ST3A1 HSPA2 IGFBPL1 IL4R INSIG2 INSYN2B ITGB5 JUNB KATNAL1 KCTD18 KCTD21 KDM4B KHSRP KXD1 LBH LCMT2 LIFR MAN2A1 MAP1B MARVELD1 MCRIP1 MEX3A MIDN MLLT3 MRPL17 MT2A MTMR10 MTUS1 MYO5C NAALAD2 NANOS1 NBEA NCAM1 NEFL NEXN NFKBIE NIBAN1 NIBAN2 NLRX1 NOX4 NRSN2 NT5DC3 OBSCN PAIP2B PDCD1LG2 PFKFB3 PHLDA2 PLA2G12A PLA2G6 PLXNA2 PPL PSMB10 RAB11B RABEP2 RB1 RBCK1 RIMS3 RIT1 RNF220 RPS6KA2 SASH1 SATB1 SCN2A SEC11C SEPTIN4 SGCB SLC29A4 SLC2A3 SLC7A11 SMS SNTB1 SORT1 SPRYD3 SRD5A3 ST3GAL5 SUMO3 TENM4 TFDP2 TIMP3 TLNRD1 TMEM200A TMEM250 TMEM51 TNRC6B TP53INP1 TRAF3IP2 TSPAN7 TTLL12 TUBB3 UHMK1 ULK3 UNC5B USP11 VPS28 VPS51 VWA1 WIZ ZBTB47 ZBTB8B ZFHX4 ZKSCAN1 ZNF524 ZNF678
Column: tp201562x16.xls-Sheet1-Supplementary_Table_14_Differentially_expressed_genes_in_common_with_Sugathan_et_al_41
Caption: Click here for additional data file

Genes (65): ADK ALDH1A3 ANK3 AP1S2 ATRX BDNF CACNA1G CAMSAP2 CBS CD99L2 CDH11 CEP41 CHRNA7 CNTN4 CNTNAP4 CREBBP DAPK1 DDC DHCR7 DRD2 EEF1A2 EFR3A EIF4EBP2 EPHB2 EXOC6B GRIN1 GSN GTF2I HDAC4 HTR1B ICA1 ITGA4 ITGB3 KCNMA1 KPTN MAOB MED12 NBEA NEFL NELL1 NF1 NFIA NPAS2 NRG1 NRP2 NRXN2 OXTR PLXNA4 REEP3 RIMS3 ROBO1 RPS6KA2 SCN2A SDK1 SEMA5A SERPINE1 SLC16A3 SLC29A4 SLC35A3 STK39 SYNE1 TCF4 TSPAN7 UBE2H UBR7
Column: tp201562x8.xls-Sheet1-Supplementary_Table_6_Differentially_expressed_genes_following_knockdown_of_CHD8_in_SFARI_gene_database
Caption: Click here for additional data file

Genes (557): ABCA1 ABCA12 ABCA8 ABCB10 ABCG1 ABRACL ABTB2 ABTB3 ACBD5 ACP3 ACTB ADAM9 ADAMTS5 ADIPOR1 AEN AGGF1 AGTR1 AHNAK AHNAK2 ALK ANGPT2 ANTXR1 ANXA2 AP5S1 ARC ARHGAP20 ARHGAP29 ARHGAP36 ARHGDIB ARL6IP5 ARLN ARMC1 ARMCX2 ASCL1 ASMTL ASNS ASPN ATOSB ATP1B1 ATP2B4 ATP8B3 AXL B3GALT2 B3GLCT B4GAT1 BAK1 BCAS4 BCL2L1 BDNF BET1 BFAR BICD2 BLOC1S2 BMAL2 BMPR1B BNIP3L BORCS6 C1orf115 C5orf15 CACNA2D2 CACNG4 CAMK2N1 CAMKK2 CANX CASP4 CAST CAV1 CAVIN1 CBL CBLN4 CCDC22 CCDC86 CCN2 CCNG2 CD274 CD58 CDC42EP1 CDH11 CDKN1A CELF2 CEMIP CERK CFI CHCHD3 CHD8 CHGA CHGB CHMP2B CHRAC1 CHRNA7 CILK1 CLEC2D CLSTN2 CNIH1 CNTN1 COIL COL10A1 COL8A2 COLEC12 COMMD6 CORO1C COTL1 COX7A2L COX7B CPNE4 CPNE8 CRABP2 CREM CSNK1G1 CSRNP1 CSRP1 CTHRC1 CTNNAL1 CTSO CTSS CUL1 CXCL8 CYB5A CYBRD1 CYP20A1 CYP26B1 DAND5 DCN DCTD DDAH1 DHCR24 DHCR7 DHRS2 DKK1 DKK2 DLG2 DLK1 DNAJC1 DOCK11 DPH3 DPM3 DPT DPY19L1 DRAM1 EEF1A2 EGR1 EHD2 EHD3 EHD4 EIF3D EIF4EBP2 ELOC EMB EMC10 ENOX2 ENPP2 EPB41L1 EPB41L2 EPDR1 EPHB2 EPM2AIP1 ETFB F2R FAF2 FAHD1 FAT3 FAT4 FBLN5 FBN2 FBXL16 FBXO45 FGF5 FGL1 FHL1 FILIP1L FLOT1 FLRT3 FNDC3A FRAS1 FRMD5 FST FUT8 FXYD5 FXYD6 FYCO1 FZD7 GABPA GABPB1 GAL GAS1 GASK1B GDF15 GEM GFRA1 GJA1 GNG10 GNG11 GPC3 GPR107 GPR180 GRAMD2B GRB10 GREM1 GRIP1 GRP GSTO1 GTF3A H1-2 H1-3 H2AC13 H2AC21 H2BC13 HACD2 HAS2 HAX1 HDDC2 HECTD2 HERC5 HEY1 HHAT HIPK2 HLA-B HMGA2 HRH1 HS3ST3A1 HS6ST1 HSD3B7 HSPA12A HSPA1B HSPB3 HTR1E IFI6 IFITM2 IFITM3 IFNAR1 IGF2 IGFBP3 IL11 IL13RA2 IL1R1 IL32 IL6ST INSIG1 INSYN2B IQSEC1 IRF6 IRS1 ITGA2 ITGA5 ITPRIP JAG1 KCNAB1 KCNB1 KCNK2 KCNMA1 KHSRP KIAA1549L KIAA1671 KIF26B KIRREL1 KITLG KLF15 KPNB1 KRT80 KXD1 LAMP5 LATS2 LAYN LBH LBR LDB2 LGMN LGR5 LIFR LIMS1 LONRF1 LRRC17 LRRTM4 LTBP1 LUM LZTS3 MAGEA10 MAGI1 MAML2 MAMLD1 MAN1A1 MAOB MAP1B MARVELD1 MCF2L MEX3A MFAP4 MFAP5 MGP MICB MLLT3 MMADHC MME MMP3 MOB1A MOXD1 MPP4 MRPL33 MRPS10 MSRA MT2A MXI1 MYC MYL12A MYLK MYOF NBEA NDC1 NDUFA1 NDUFS4 NELL1 NF2 NFAT5 NIBAN1 NIBAN2 NIPSNAP1 NIPSNAP3A NMB NNMT NOTCH3 NPR3 NPTX1 NPTX2 NR4A3 NRBF2 NRG1 NRP1 NT5C1A NUAK2 NUDT1 NUDT2 NUDT4 NUP35 NXT2 OCIAD2 OLFML2A OLFML2B OSR1 OTOR PALLD PANX1 PAPPA PCDH17 PCDH18 PCDH7 PCOLCE2 PCYOX1L PDCD1LG2 PDE7B PDGFD PDHB PDIA6 PDZRN3 PEG10 PEX2 PGRMC1 PHETA2 PHLDA1 PHLDA2 PHLDA3 PHOX2B PHYH PI15 PIGP PKIG PLAC1 PLAT PLLP PLPP3 PLPP4 PLXNA4 PM20D2 PMP22 PNMA3 PNRC1 PODXL POSTN PPFIBP1 PPIL3 PPP2R1B PRKAA2 PRKG1 PRNP PROKR2 PROX1 PSAT1 PSG4 PSG5 PSMG1 PTGER2 PTK6 PTN PTPN18 PTPRG PTPRR PTX3 RAB5B RARB RBBP9 RCAN1 REEP3 RGMB RIN2 RING1 RMI1 RNF14 RPL39L RRP1B RTCA S100A10 S100A11 S100A4 S100A6 S1PR3 SAMD4A SCG3 SCN2A SCOC SEC11C SECTM1 SEMA3C SEMA3D SEMA4F SEMA5A SEPTIN2 SERINC1 SERINC3 SERPINB7 SERPINB8 SERPINE1 SERPINF1 SESN2 SESN3 SFRP1 SGCB SGCD SH2D3C SH3RF3 SHMT2 SIX4 SLC18A2 SLC2A3 SLC30A1 SLC35B2 SLC35D3 SLC38A1 SLC38A4 SLC5A3 SLC71A2 SLC7A11 SMAD1 SMS SNTB1 SOCS3 SOD3 SORBS2 SOX4 SPARC SPATA18 SPRY1 SPRY2 SPRYD3 SPTLC1 SSBP1 ST3GAL5 STAT5A STMN1 STX12 STYX SUCNR1 SULT1B1 SUMO3 SWAP70 SYT4 SYTL2 TAC3 TCAF2 TCEA1 TCEANC TCIM TCTN1 TDG TET1 TEX2 TFB2M TFDP1 TFPI2 TGM2 THBS2 THSD4 THY1 TIGD2 TIGD7 TIMP3 TLN2 TLNRD1 TMEM106C TMEM130 TMEM171 TMEM200A TMEM209 TMEM229A TMEM245 TMEM250 TMEM267 TMEM51 TNC TNFAIP6 TNFRSF12A TNFRSF9 TNFSF9 TNNT1 TNS3 TOM1L2 TOMM22 TOMM7 TRIM7 TSPAN18 TSPAN33 TTC23 TUSC1 TWF1 TWSG1 UAP1 UBA7 UFC1 UHMK1 ULK3 UNC5B USP11 VAMP7 VBP1 VCL VEGFD VPS54 WASL YBX3 YJU2 YOD1 YPEL5 YTHDF1 YWHAG ZBTB2 ZBTB7C ZCCHC14 ZFAND2B ZFP36L1 ZFP36L2 ZNF25 ZNF274 ZNF318 ZNF599 ZNF677 ZNF880 ZSCAN20 ZYG11A ZYG11B
Column: tp201562x6.xls-Sheet1-Supplementary_Table_4_Differentially_expressed_protein-coding_genes_identified_using_ENSEMBL_GrCH37_build_37_gene_annotation
Caption: Click here for additional data file

Genes (568): ABCA1 ABCA12 ABCA8 ABCB10 ABCG1 ABRACL ABTB2 ABTB3 ACBD5 ACP3 ACTB ADAM9 ADAMTS5 ADIPOR1 AEN AGGF1 AGTR1 AHNAK AHNAK2 ALK ANGPT2 ANTXR1 ANXA2 AP5S1 ARC ARHGAP20 ARHGAP29 ARHGAP36 ARHGDIB ARL6IP5 ARLN ARMC1 ARMCX2 ASCL1 ASMTL ASNS ASPN ATOSB ATP1B1 ATP2B4 ATP8B3 AXL B3GALT2 B3GLCT BAK1 BCAS4 BCL2L1 BDNF BET1 BFAR BICD2 BLOC1S2 BMAL2 BMPR1B BNIP3L BORCS6 C1orf115 C5orf15 CACNA2D2 CACNG4 CAMK2N1 CAMKK2 CANX CASP4 CAST CAV1 CAVIN1 CBL CBLN4 CCDC22 CCDC86 CCN2 CCNG2 CD274 CD58 CDC42EP1 CDH11 CDKN1A CELF2 CEMIP CERK CFI CHCHD3 CHD8 CHGA CHGB CHMP2B CHRAC1 CHRNA7 CILK1 CLEC2D CLSTN2 CNIH1 CNTN1 COIL COL10A1 COL8A2 COLEC12 COMMD6 CORO1C COTL1 COX7A2L COX7B CPNE4 CPNE8 CRABP2 CREM CRYBG3 CSNK1G1 CSRNP1 CSRP1 CTHRC1 CTNNAL1 CTSO CTSS CUL1 CXCL8 CYB5A CYBRD1 CYP20A1 CYP26B1 DAND5 DCN DCTD DDAH1 DHCR24 DHCR7 DHRS2 DKK1 DKK2 DLG2 DLK1 DNAJC1 DOCK11 DPH3 DPM3 DPT DPY19L1 DRAM1 EEF1A2 EGR1 EHD2 EHD3 EHD4 EIF3D EIF4EBP2 ELOC EMB EMC10 ENOX2 ENPP2 EPB41L1 EPB41L2 EPDR1 EPHB2 EPM2AIP1 ETFB F2R FAF2 FAHD1 FAT3 FAT4 FBLN5 FBN2 FBXL16 FBXO45 FGF5 FGL1 FHL1 FILIP1L FLOT1 FLRT3 FNDC3A FRAS1 FRMD5 FST FUT8 FXYD5 FXYD6 FYCO1 FZD7 GABPA GABPB1 GAL GAS1 GASK1B GDF15 GEM GFRA1 GJA1 GNG10 GNG11 GPC3 GPR107 GPR180 GRAMD2B GRB10 GREM1 GRIP1 GRP GSTO1 GTF3A H1-2 H1-3 H2AC13 H2AC15 H2AC21 H2BC13 H2BC9 H3C11 H3C6 H3C7 H4C5 HACD2 HAS2 HAX1 HDDC2 HECTD2 HERC5 HEY1 HHAT HIPK2 HLA-B HMGA2 HRH1 HS3ST3A1 HS6ST1 HSD3B7 HSPA12A HSPA1B HSPB3 HTR1E IFI6 IFITM2 IFITM3 IFNAR1 IGF2 IGFBP3 IL11 IL13RA2 IL1R1 IL32 IL6ST INSIG1 INSYN2B IQSEC1 IRF6 IRS1 ITGA2 ITGA5 ITPRIP JAG1 KCNAB1 KCNB1 KCNK2 KCNMA1 KHSRP KIAA1549L KIAA1671 KIF26B KIRREL1 KITLG KLF15 KPNB1 KRT80 KXD1 LAMP5 LATS2 LAYN LBH LBR LDB2 LGMN LGR5 LIFR LIMS1 LIMS3 LONRF1 LRRC17 LRRTM4 LTBP1 LUM LZTS3 MAGEA10 MAGI1 MAML2 MAMLD1 MAN1A1 MAOB MAP1B MARVELD1 MCF2L MEX3A MFAP4 MFAP5 MGP MICB MLLT3 MMADHC MME MMP3 MOB1A MOXD1 MPP4 MRPL33 MRPS10 MSRA MT-ND1 MT2A MXI1 MYC MYL12A MYLK MYOF NBEA NDC1 NDUFA1 NDUFS4 NEFL NELL1 NF2 NFAT5 NIBAN1 NIBAN2 NIPSNAP1 NIPSNAP3A NMB NNMT NOTCH3 NPR3 NPTX1 NPTX2 NR4A3 NRBF2 NRG1 NRP1 NT5C1A NUAK2 NUDT1 NUDT2 NUDT4 NUP35 NXT2 OCIAD2 OLFML2A OLFML2B OSR1 OTOR PALLD PANX1 PAPPA PCDH17 PCDH18 PCDH7 PCOLCE2 PCYOX1L PDCD1LG2 PDE7B PDGFD PDHB PDIA6 PDZRN3 PEG10 PEX2 PGRMC1 PHETA2 PHLDA1 PHLDA2 PHLDA3 PHOX2B PHYH PI15 PIGP PKIG PLAC1 PLAT PLLP PLPP3 PLPP4 PLXNA4 PM20D2 PMP22 PNMA3 PNRC1 PODXL POSTN PPFIBP1 PPIL3 PPP2R1B PRAG1 PRKAA2 PRKG1 PRNP PROKR2 PROX1 PSAT1 PSG4 PSG5 PSMG1 PTGER2 PTK6 PTN PTPN18 PTPRG PTPRR PTX3 RAB5B RARB RBBP9 RCAN1 REEP3 RGMB RIN2 RING1 RMI1 RNF14 RPL39L RRP1B RTCA S100A10 S100A11 S100A4 S100A6 S1PR3 SAMD4A SCG3 SCN2A SCOC SEC11C SECTM1 SEMA3C SEMA3D SEMA4F SEMA5A SERINC1 SERINC3 SERPINB7 SERPINB8 SERPINE1 SERPINF1 SESN2 SESN3 SFRP1 SGCB SGCD SH2D3C SH3RF3 SHMT2 SIX4 SLC18A2 SLC2A3 SLC30A1 SLC35B2 SLC35D3 SLC38A1 SLC38A4 SLC5A3 SLC71A2 SLC7A11 SMAD1 SMS SNTB1 SOCS3 SOD3 SORBS2 SOX4 SPARC SPATA18 SPRY1 SPRY2 SPRYD3 SPTLC1 SRSF8 SSBP1 ST3GAL5 STAT5A STMN1 STX12 STYX SUCNR1 SULT1B1 SUMO3 SWAP70 SYT4 SYTL2 TAC3 TCAF2 TCEA1 TCEANC TCIM TCTN1 TDG TET1 TEX2 TFB2M TFDP1 TFPI2 TGM2 THBS2 THSD4 THY1 TIGD2 TIGD7 TIMP3 TLN2 TLNRD1 TMEM106C TMEM130 TMEM171 TMEM200A TMEM209 TMEM229A TMEM245 TMEM250 TMEM267 TMEM51 TNC TNFAIP6 TNFRSF12A TNFRSF9 TNFSF9 TNNT1 TNS3 TOM1L2 TOMM22 TOMM7 TRIM7 TSPAN18 TSPAN33 TTC23 TUSC1 TWF1 TWSG1 UAP1 UBA7 UFC1 UHMK1 UHRF1 ULK3 UNC5B USP11 VAMP7 VBP1 VCL VEGFD VPS54 WASL YBX3 YJU2 YOD1 YPEL5 YTHDF1 YWHAG ZBTB2 ZBTB7C ZCCHC14 ZFAND2B ZFP36L1 ZFP36L2 ZNF25 ZNF274 ZNF318 ZNF599 ZNF677 ZNF880 ZSCAN20 ZYG11A ZYG11B
Column: tp201562x6.xls-Sheet1-Unnamed_1
Caption: Click here for additional data file

Genes (7): ABCA1 ACP3 CXCL8 HSPB3 PDE10A PTX3 SYTL2
Column: tp201562a.nxml--Genea
Caption: due to knockdown of CHD8 contained a total of 27 overlapping genes excluding CHD8 (**Table 2**)  ASD-associated genes differentially expressed following knockdown of CHD8HTR1BCNTNAP4NBEACNTN4ITGB3SYNE1STK39GTF2IUBE2HRIMS3ICA1RPS6KA2NRXN2ADKCEP41HDAC4NF1TSPAN7SCN2AREEP3CHRNA7OXTRNRP2DHCR7SEMA5AKCNMA1NPAS2

Genes (27): ADK CEP41 CHRNA7 CNTN4 CNTNAP4 DHCR7 GTF2I HDAC4 HTR1B ICA1 ITGB3 KCNMA1 NBEA NF1 NPAS2 NRP2 NRXN2 OXTR REEP3 RIMS3 RPS6KA2 SCN2A SEMA5A STK39 SYNE1 TSPAN7 UBE2H
Column: tp201562a.nxml--ASD-associated_genea

Genes (1633): AAGAB ABCA1 ABCA12 ABCA5 ABCA8 ABCB10 ABCC1 ABCD1 ABCG1 ABHD14B ABHD5 ABITRAM ABLIM3 ABR ABRACL ABTB2 ABTB3 ACADM ACAP2 ACBD5 ACSL3 ACSL4 ACTB ACTG1 ACTR3 ADAM11 ADAM19 ADAM9 ADAMTS12 ADAMTS5 ADAMTS6 ADCY1 ADGRA2 ADGRL1 ADI1 ADIPOR1 ADK ADPRM AEN AGA AGGF1 AGO4 AGPAT5 AHDC1 AHNAK AHNAK2 AK4 AKAP1 AKIRIN1 ALAD ALDH16A1 ALDH1A3 ALDH6A1 ALDH9A1 ALG10B ALG5 ALK ALPK2 AMER1 AMOTL2 ANGEL2 ANGPT2 ANGPTL2 ANK3 ANKAR ANKIB1 ANKRA2 ANKRD26 ANKRD33B ANKRD52 ANO6 ANP32E ANPEP ANTXR1 ANTXR2 ANXA2 AP1S2 AP2A2 AP2S1 AP3S1 AP5S1 APOLD1 APTX ARC ARHGAP18 ARHGAP20 ARHGAP26 ARHGAP29 ARHGAP35 ARHGAP36 ARHGDIB ARHGEF17 ARID1A ARL10 ARL13B ARL2 ARL2BP ARL6IP5 ARLN ARMC1 ARMC5 ARMCX2 ARPC1A ARPC5 ARRDC2 ARSI ARSJ ASAP1 ASAP2 ASCC3 ASCL1 ASNS ASNSD1 ASPH ASPN ASXL1 ATAD2B ATCAY ATF2 ATF6 ATG12 ATOSB ATP11C ATP1B1 ATP2B1 ATP2B4 ATP5ME ATP5PD ATP5PO ATP6V0B ATP8A1 ATP8B1 ATP8B2 ATRX AXL AZIN1 B3GALNT2 B3GALT2 B3GAT3 B3GLCT B3GNT5 B4GALNT4 B4GALT6 BAALC BACE2 BAK1 BBS1 BCAP31 BCAS4 BCAT1 BCL2L1 BCL6 BDH2 BDNF BEND6 BET1 BFAR BICC1 BICD2 BLOC1S1 BLOC1S2 BLOC1S6 BMAL1 BMAL2 BMF BMPR1B BNC2 BNIP3L BOD1L1 BORCS6 BRD4 BRINP2 BRK1 BROX BST1 BTBD3 BTD BTF3L4 BZW1 C12orf75 C1S C1orf115 C2CD2 C5orf15 C9orf72 CA5B CACNA1G CACNA2D2 CACNG4 CAMK2N1 CAMKK2 CAMSAP2 CANX CARD10 CARMIL1 CASP4 CAST CAV1 CAV2 CAVIN1 CBFA2T2 CBL CBLN2 CBLN4 CBS CCDC117 CCDC22 CCDC80 CCDC86 CCDC91 CCN2 CCNC CCNG2 CCSAP CD109 CD24 CD274 CD302 CD46 CD58 CD59 CD68 CD99L2 CDC16 CDC37 CDC42 CDC42BPA CDC42EP1 CDC42EP5 CDC50A CDC73 CDH11 CDK14 CDK16 CDK17 CDK6 CDKN1A CDKN2B CEBPB CELF2 CEMIP CEMIP2 CENPF CEP104 CEP41 CERK CFB CFI CHAC1 CHCHD3 CHD6 CHD8 CHGA CHGB CHIC1 CHMP1B CHMP2B CHPF2 CHRAC1 CHRNA7 CHRNB4 CHST11 CILK1 CILP2 CIRBP CISD1 CLDN1 CLDN12 CLIC1 CLIP1 CLIP3 CLIP4 CLSTN2 CMKLR1 CMPK1 CMPK2 CMTM3 CNIH1 CNKSR3 CNN2 CNOT4 CNTN1 CNTN4 CNTNAP4 COA4 COBLL1 COIL COL10A1 COL16A1 COL18A1 COL23A1 COL4A2 COL5A1 COL5A2 COL6A1 COL8A2 COLEC12 COMMD6 COPS3 COPZ1 CORO1C COTL1 COX6C COX7A2L COX7B COX8A COXFA4 CPE CPEB2 CPM CPNE3 CPSF2 CPSF7 CRABP2 CREBBP CREBL2 CREBRF CRELD2 CRISPLD1 CRYBG3 CSAG1 CSF1 CSNK1G1 CSRNP1 CSRNP3 CSRP1 CSTB CTHRC1 CTNNA1 CTNNAL1 CTSK CTSO CTSS CUL1 CUL7 CX3CL1 CXCL8 CYB5A CYBRD1 CYGB CYP20A1 CYP26B1 CYSTM1 CYTH3 DAAM1 DAG1 DAND5 DAPK1 DBH DBNDD1 DCAF11 DCBLD2 DCN DCP2 DCTD DCUN1D4 DDAH1 DDC DDR2 DDX60 DENND5A DEPDC1 DEPP1 DFFA DGCR2 DHCR24 DHCR7 DHFR2 DHRS2 DHTKD1 DHX33 DIRAS1 DKC1 DKK1 DKK2 DKK3 DLG5 DLK1 DNAH1 DNAJB11 DNAJC1 DNAJC16 DNAJC22 DNAL4 DNMT1 DNMT3A DOCK11 DOCK5 DOK4 DOP1B DPH3 DPM3 DPT DPY19L1 DPYSL3 DRAM1 DRD2 DSE DSEL DTD1 DUSP7 DUT DZIP1 E2F6 EBF1 EBF4 EDA2R EDEM1 EEF1A2 EEF1AKMT3 EFNA5 EFR3A EGFR EGR1 EHBP1 EHD2 EHD3 EHD4 EID1 EIF2S2 EIF3D EIF4EBP2 ELAVL4 ELF1 ELL2 ELMOD2 ELOC ELOVL6 EMB EMC10 EMC8 EML5 EML6 EMSY ENC1 ENOX1 ENOX2 ENPP2 ENTPD4 ENY2 EPAS1 EPB41L1 EPDR1 EPHA2 EPHB2 EPM2AIP1 EPOP ERGIC2 ERGIC3 ERLIN2 ESM1 ETFB ETV1 EVA1A EVI5 EXOC5 EXOC6B EXTL3 F2R F2RL1 F2RL2 FAF2 FAHD1 FAM111A FAM111B FAM114A1 FAM120A FAM162B FAM171B FAM174C FAM177A1 FAM177B FAM3C FAM9C FANCL FAS FASN FASTK FAT4 FAXC FBH1 FBLN5 FBN1 FBN2 FBXL16 FBXL17 FBXL19 FBXL20 FBXO36 FBXO45 FCHSD2 FGD6 FGF2 FGF5 FGFR1 FGFR4 FGL1 FHL1 FILIP1L FKTN FLAD1 FLNC FLOT1 FLRT3 FMNL2 FNBP1 FNDC3A FNTA FOXK1 FOXK2 FRAS1 FRG1 FRMD5 FRMD6 FST FSTL3 FUBP3 FUCA2 FUNDC2 FURIN FUT8 FXYD5 FXYD6 FYCO1 FZD7 GAB1 GABARAPL1 GABPA GABPB1 GAL GALC GALNT1 GALNT10 GALNT16 GALNT2 GALNT7 GALR1 GAREM1 GAS1 GASK1B GATA4 GBF1 GBP3 GCC2 GCN1 GDF15 GDF2 GDI1 GEM GET1 GFPT1 GFRA1 GFUS GGH GGPS1 GINS3 GINS4 GJA1 GJD3 GLCE GLIPR1 GLIS3 GLRX3 GLS GLT1D1 GLYCTK GMFB GNAI1 GNAQ GNB4 GNB5 GNG10 GNG11 GNG4 GOLGA8A GOLT1B GOT2 GPC3 GPCPD1 GPD1L GPR107 GPR108 GPR155 GPR180 GRAMD2B GRAMD4 GRB10 GREB1 GREM1 GRIN1 GRP GSKIP GSN GSTO1 GTF2I GTF3A GTSF1 GUCD1 GUCY1A1 GULP1 GXYLT2 H1-0 H1-2 H1-3 H2AC13 H2AC15 H2AC16 H2AC21 H2BC13 H2BC26 H2BC9 H3C11 H3C6 H3C7 H3C8 H4C5 H4C8 HACD2 HACD3 HAS2 HAX1 HBEGF HCFC1R1 HDAC4 HDDC2 HECTD2 HECW2 HEG1 HERC5 HEY1 HGF HHAT HID1 HIF1A HINT1 HIPK2 HIPK3 HLA-B HLCS HLTF HMG20A HMGA2 HMGCL HMGCS1 HNRNPUL2 HPCAL4 HRH1 HS3ST3A1 HS6ST1 HS6ST2 HSD3B7 HSPA12A HSPA1B HSPA2 HSPB3 HSPBP1 HTR1B HTR1E ICA1 ICAM1 IFI6 IFIT3 IFITM1 IFITM2 IFITM3 IFNAR1 IGF2 IGFBP3 IGFBPL1 IGSF9 IL11 IL13RA1 IL13RA2 IL1R1 IL20RA IL32 IL4R IL6ST INHA INIP INSIG1 INSIG2 INSYN2B INVS IQGAP2 IQGAP3 IQSEC1 IREB2 IRF2BP2 IRF6 IRS1 ISY1 ITGA10 ITGA2 ITGA4 ITGA5 ITGA6 ITGAV ITGB3 ITGB4 ITGB5 ITPRIP ITPRIPL2 JAG1 JCAD JUN JUNB KANK2 KATNAL1 KAZN KBTBD2 KCNAB1 KCNB1 KCNH1 KCNK2 KCNK3 KCNMA1 KCNN1 KCNQ5 KCTD18 KCTD21 KCTD7 KDM4B KHNYN KHSRP KIAA0232 KIAA1217 KIAA1549L KIAA1671 KIF13A KIF26B KIFAP3 KIFC3 KIRREL1 KIRREL3 KITLG KLF15 KLF2 KLF5 KLHL24 KPNA6 KPNB1 KPTN KRT80 KRTCAP2 KTN1 KXD1 LAMA5 LAMP2 LAMP5 LAMTOR4 LARP4B LATS2 LAYN LBH LBR LCMT2 LDLRAD4 LGALS1 LGMN LGR5 LIFR LIMA1 LIMK2 LIMS1 LIPT1 LMBR1L LMO7 LNPEP LONRF1 LONRF2 LRP1 LRP4 LRP5 LRRC17 LRRK1 LRRN1 LRRN3 LRRTM4 LSAMP LSM3 LSM4 LSS LTBP1 LUM LYPLA1 LZTS3 MAFG MAGEA10 MAGEA12 MAGI1 MAGOHB MAML2 MAML3 MAMLD1 MAN1A1 MAN2A1 MAOB MAP1B MAP1LC3B MAP3K2 MAP4 MAP9 MAPK8 MARCHF6 MARK3 MARVELD1 MATN2 MBD2 MBNL2 MBOAT2 MBTD1 MCAM MCF2L MCFD2 MCL1 MCRIP1 MCU MCUB MDN1 MED12 MED14 MED18 MED20 MEF2A MEN1 MEPCE MESD MEX3A MFAP4 MFAP5 MGARP MGAT5 MGP MICAL2 MICB MIDN MLLT1 MLLT3 MMADHC MME MMP10 MMP11 MMP3 MOB1A MOSPD2 MOV10 MOXD1 MPI MPP4 MRPL17 MRPL19 MRPL33 MRPL51 MRPS10 MRPS28 MRPS33 MSRA MT2A MTARC1 MTCL2 MTFR1 MTHFD1 MTHFD2 MTIF2 MTMR10 MTMR9 MTRF1L MTUS1 MXD1 MXI1 MXRA5 MYC MYCT1 MYH10 MYL12A MYLK MYO18A MYO1B MYO5C MYO9A MYOF MYORG NAA38 NAALAD2 NABP1 NAGPA NANOS1 NARS1 NBEA NCAM1 NCAM2 NCKAP1 NCS1 NDC1 NDRG4 NDUFA1 NDUFB6 NDUFB9 NDUFS4 NEBL NEFL NEGR1 NEIL2 NEK4 NELL1 NEMP1 NEXN NF1 NF2 NFASC NFAT5 NFE2L3 NFIA NFIB NFIC NFIX NFKB2 NFKBIE NGFR NIBAN1 NIBAN2 NIPSNAP1 NIPSNAP3A NKD2 NLRX1 NMB NNMT NOL10 NOPCHAP1 NOTCH1 NOTCH3 NOVA2 NOX4 NPAP1 NPAS2 NPR3 NPTX1 NPTX2 NR1D2 NR4A3 NRBF2 NRBP1 NREP NRG1 NRP1 NRP2 NRSN2 NRXN2 NSG2 NT5C1A NT5C3A NT5DC3 NTAQ1 NUAK2 NUCKS1 NUDT1 NUDT2 NUP35 NUP54 NXT2 OBSCN OCIAD2 OGDHL OLFML2A OLFML2B OMA1 ONECUT2 ORAI3 ORMDL3 OSBP OSBPL3 OSBPL8 OSMR OSR1 OSTC OSTM1 OTOR OTUD5 OXCT1 OXTR P3H1 PAFAH2 PAIP1 PAIP2B PALLD PALM2AKAP2 PAM PANK3 PANX1 PAPOLA PAPPA PATZ1 PBXIP1 PCDH17 PCDH18 PCDH7 PCK2 PCNX1 PCOLCE2 PCYOX1L PCYT2 PDCD1LG2 PDCD6 PDE4D PDE7B PDGFC PDGFD PDHB PDIA6 PDLIM5 PDP1 PDP2 PDZRN3 PEA15 PEAK1 PEG10 PEG3 PER3 PEX2 PFKFB3 PGRMC1 PHACTR1 PHC3 PHF11 PHLDA1 PHLDA2 PHLDA3 PHOX2B PHPT1 PHYH PI15 PIGP PIK3IP1 PIK3R1 PINLYP PIP4K2A PIP4P2 PJA1 PKIG PKP2 PKP4 PLA2G12A PLA2G6 PLAC1 PLAT PLBD2 PLEKHA1 PLEKHB2 PLGRKT PLK2 PLPP3 PLXNA2 PLXNA4 PLXND1 PM20D2 PMP22 PNMA3 PNPO PNRC1 PODXL POFUT2 POGK POGLUT3 POLD3 POLR3D POPDC2 POPDC3 POSTN POU3F3 PPARA PPFIBP1 PPIC PPIL3 PPL PPP1R10 PPP2CB PPP2R1B PRAG1 PRCC PRDM4 PRDX4 PRIMA1 PRKAA2 PRKAB2 PRKACA PRKG1 PRMT1 PRNP PROX1 PRPF38A PRRC2B PSAT1 PSG4 PSG5 PSMB10 PSMB6 PSMC3 PSMC6 PSMD14 PSMG1 PSTK PTBP3 PTGER2 PTK2B PTK6 PTN PTP4A2 PTPN18 PTPN21 PTPRG PTPRK PTPRR PTPRU PTTG1IP PTX3 PUS3 PUS7 PXDC1 QSER1 RAB11B RAB11FIP3 RAB23 RAB2B RAB30 RAB31 RAB35 RAB5B RAB6B RAB7A RABEP2 RABGAP1 RABL2B RAD21 RALGPS2 RASGRP3 RASSF3 RB1 RBBP9 RBCK1 RBMS1 RCAN1 RCBTB2 RCN2 RECK REEP3 REPS2 RGMB RGS2 RGS4 RHOQ RIF1 RIMS3 RIMS4 RIN2 RING1 RINL RINT1 RIPOR3 RIT1 RMDN3 RMI1 RNASEH1 RNF14 RNF141 RNF157 RNF212 RNF220 RNF24 ROBO1 ROR1 RPA3 RPL21 RPL35A RPL39L RPS15A RPS19BP1 RPS27L RPS6KA2 RPS6KA5 RPS6KA6 RPS6KB1 RRM2 RRM2B RRP15 RRP1B RSF1 RSRP1 RTCA RTN4 RUNX1T1 S100A10 S100A11 S100A4 S100A6 S1PR3 SACS SALL2 SAMD3 SAMD4A SAMTOR SART1 SASH1 SATB1 SBDS SCG3 SCHIP1 SCN2A SCOC SDAD1 SDHB SDK1 SEC11C SEC23IP SEC62 SECTM1 SEL1L SEL1L3 SELENOK SEMA3A SEMA3C SEMA3D SEMA3F SEMA4C SEMA4F SEMA5A SEPTIN10 SEPTIN11 SEPTIN4 SERINC1 SERINC3 SERPINB7 SERPINB8 SERPINE1 SERPINF1 SERPINI1 SESN2 SESN3 SETBP1 SFRP1 SFT2D1 SFT2D2 SFXN5 SGCB SGCD SGCE SGK1 SGPL1 SGPP1 SH3D19 SH3RF3 SHMT2 SIPA1L2 SIX1 SIX3 SIX4 SLC12A6 SLC16A1 SLC16A3 SLC16A4 SLC18A1 SLC18A2 SLC24A1 SLC25A13 SLC25A23 SLC25A34 SLC29A4 SLC2A3 SLC30A7 SLC35A3 SLC35B2 SLC35D3 SLC35F6 SLC37A1 SLC38A1 SLC38A2 SLC38A4 SLC39A7 SLC39A9 SLC41A2 SLC41A3 SLC43A2 SLC44A2 SLC4A7 SLC4A8 SLC5A3 SLC71A2 SLC7A11 SLC9A8 SLC9D1 SLCO3A1 SLIRP SMAD1 SMAD2 SMAP2 SMARCE1 SMIM15 SMPD1 SMS SMURF2 SMYD3 SNAP23 SNCAIP SNN SNRPD2 SNTB1 SNX10 SNX7 SOCS3 SOD3 SORBS2 SORL1 SORT1 SOX4 SPARC SPATA18 SPCS3 SPINT1 SPOP SPRY1 SPRY2 SPRY4 SPRYD3 SPTBN1 SPTLC1 SPTSSB SPTY2D1 SQSTM1 SRA1 SRD5A3 SRPRA SRPRB SRRM2 SRRM4 SRSF8 SS18 SSB SSBP1 SSR1 SSR3 ST3GAL3 ST3GAL5 ST6GALNAC5 ST6GALNAC6 STAM STAT5A STK17A STK39 STMN1 STOM STON1 STRN STX12 STX3 STX6 STYX SUCNR1 SUDS3 SULF2 SULT1B1 SUMO2 SUMO3 SURF4 SWAP70 SYCP2 SYF2 SYNE1 SYS1 SYT1 SYT4 SYT7 SYTL2 SZRD1 TAC3 TACC2 TAF15 TANC1 TAOK1 TAP1 TAPT1 TASOR TBX2 TCAF2 TCAIM TCEA1 TCEANC TCF4 TCIM TCP11L2 TCTN1 TDG TEAD1 TEAD2 TENM3 TENM4 TET1 TEX2 TFAM TFAP2B TFB2M TFDP1 TFDP2 TFPI2 TGFBI TGM2 THAP5 THBS1 THBS2 THG1L THNSL1 THRAP3 THSD4 THY1 TIAM1 TIGAR TIGD2 TIGD7 TIMCC TIMP3 TLCD2 TLCD5 TLN2 TLNRD1 TM7SF2 TMA7 TMCO1 TMED2 TMED9 TMEM106B TMEM106C TMEM108 TMEM130 TMEM131 TMEM131L TMEM14B TMEM154 TMEM167A TMEM171 TMEM185A TMEM200A TMEM209 TMEM219 TMEM220 TMEM229A TMEM245 TMEM248 TMEM250 TMEM258 TMEM267 TMEM43 TMEM51 TMEM87A TMEM87B TMOD3 TMT1A TMTC1 TMTC2 TMTC3 TMTC4 TMX3 TNC TNFAIP2 TNFAIP6 TNFRSF10B TNFRSF12A TNFRSF9 TNFSF9 TNNT1 TNR TNRC6B TNS1 TNS3 TOB2 TOM1L2 TOMM22 TOMM5 TOMM7 TOR1AIP2 TOR1B TOX TP53INP1 TPM1 TPM4 TRAF3IP2 TRAM1 TRAPPC2 TRIB2 TRIM2 TRIM22 TRIM44 TRIM7 TRIQK TRMT10A TSC22D1 TSLIG3A TSPAN11 TSPAN18 TSPAN33 TSPAN5 TSPAN7 TSPAN8 TTBK2 TTC17 TTC23 TTLL12 TUBA1A TUBB TUBB3 TUBB4A TUSC1 TUSC2 TWF1 TWSG1 TXNIP TXNL4A TYRO3 UACA UAP1 UAP1L1 UBA7 UBAC1 UBE2A UBE2H UBE2Q1 UBR7 UBTD2 UCK2 UFC1 UFL1 UGGT1 UHMK1 UHRF1 ULK3 UNC5B UNC5D UQCC5 USP11 USP15 USP3 USP53 VASH2 VAT1L VBP1 VCAN VCL VDAC1 VEGFA VLDLR VOPP1 VPS26A VPS26B VPS26C VPS28 VPS36 VPS51 VPS54 VSNL1 VWA1 WASHC1 WASHC5 WASL WDFY3 WDR11 WDR35 WIZ WNK2 WWC3 WWTR1 XPOT YBX3 YIPF6 YJU2 YME1L1 YOD1 YPEL5 YRDC YTHDF1 YWHAB YWHAG ZBTB18 ZBTB2 ZBTB33 ZBTB40 ZBTB47 ZBTB5 ZBTB7C ZBTB8B ZC3H10 ZCCHC14 ZCRB1 ZFAND2A ZFAND2B ZFHX4 ZFP36 ZFP36L1 ZFP36L2 ZFYVE9 ZKSCAN1 ZKSCAN7 ZMAT3 ZMYM2 ZMYM4 ZNF12 ZNF25 ZNF274 ZNF317 ZNF318 ZNF334 ZNF362 ZNF37A ZNF439 ZNF462 ZNF468 ZNF470 ZNF512B ZNF524 ZNF528 ZNF546 ZNF585B ZNF586 ZNF599 ZNF621 ZNF678 ZNF736 ZNF75A ZNF776 ZNF783 ZNF83 ZNF841 ZNF880 ZSCAN20 ZYG11A ZYG11B
Column: tp201562x4.xls-Sheet1-a
Caption: Click here for additional data file

Paper: PMC4471293 (part 1 of 2)
